Paper: PMC10566078
Gene lists read by software from the paper's tables and supplementary files (Rummagene). Names were converted to human gene symbols, whatever the organism studied; row order is not kept.

Column: 13020_2023_778_MOESM1_ESM.docx-1-Gene_symbol
Caption: as an internal control. The primers used for RT-PCR were showed in Additional file **1**  Additional file 1: Figure S1. Volcano diagram of 8 arrays of differentially expressed genes included in the GEO database (Comparison criteria: gender and presence of smoking population). Figure S2. 61 common targets for ISOF and COPD. Figure S3. Network pharmacology and multi-omics studies. Figure S4. Basic information on blood transcriptomics. A: Principal component analysis in whole blood transcriptomic; B: DEGs volcano plot of Model vs Control; C: DEGs volcano plot of Model vs ISOF. Figure S5. Validation of mRNA expression levels of omics DEGs in rat lung tissues. A: Bcl2l1; B: Col6a5; C: Faslg; D: Ghr; E: Gng11; F: Lama2; G: Lpar1; H: Lpar6; I: Il2rb; J: Itgb6; K: Jak3; L: Tp53; M: Ywhab. Figure S6. Correlation analysis in vivo study. Figure S7. 100 μM as effective dose for ISOF in vitro studies. A: Detection of cAMP inflammatory factor protein levels; B: IL1β; C: IL6; D: IL8; n=2. Figure S8. Correlation analysis about IL-1β, IL-6, and IL-8 in vitro study. Figure S9. Correlation analysis about AQP4, SPP1, PIK3C3, AKT, and MTOR in vitro study. Figure S10. Screening for efficient SiRNA in knockdown SPP1 experiments (n=2). Figure S11. Correlation analysis of cAMP concentration (pmol/mL) on AQP4 protein expression in vitro cAMP regulation mechanism study (n=24). Table S1. The primers sequence for RT-PCR. Table S2. Basic information of ISOF-related targets in network pharmacology. Table S3. Basic information of COPD-related targets acquired through GEO. Table S4. Results of KEGG functional enrichment of common targets of ISOF and COPD in network pharmacology. Table S5. Basic information of the top 20 targets in the PPI network based on DEGs in ISOF vs M in three algorithms Degree, Betweenness Centrality and Closeness Centrality respectively (bold indicates the most important genes)
Genes (23): RHO NCKAP1 NR0B1 BMP2 CASP7 CYP19A1 RXFP1 ALB CAPNS1 KDR STS GSTP1 PIM1 MAPK1 CFB ADCY1 KIF11 PTGS1 MAPK10 PPIA FNTA SLC25A19 FLNA

Column: 13020_2023_778_MOESM1_ESM.docx-1-Gene_symbol_1
Genes (26): RBM8A INS FKBP1A NR1H2 AMY1C CTSS MMP3 APOA2 TREM1 BCHE HSD11B1 UPRT MAPK8 CCNA2 PRKACA QPCT CA2 F2 PDE5A BRD2 AASDHPPT AMY1B RNASE1 AMY1A ITGAL ANXA5

Column: 13020_2023_778_MOESM1_ESM.docx-1-Gene_symbol_2
Genes (26): CPO AKR1C2 HSP90AA1 ATP5F1E GC EGFR AGTPBP1 NOS3 CHEK1 SDHA ACADM GDI1 MAOB PLA2G1B CA1 SRC CDK2 AR PPARD CES1 PARP1 SMG1 MAPK14 MIF PIK3CG TTR

Column: 13020_2023_778_MOESM1_ESM.docx-1-Gene_symbol_3
Genes (27): PGR PPP4C CLPP HSD17B10 PDSS1 NOS2 ACOX1 CALM1 PAH GFRA1 DPP4 SULT2A1 FABP4 CYP51A1 AKR1B1 DUSP6 SCGB1A1 PDE4B BACE1 OPN1LW CEL NUDC RORA PNMT ESR1 CFD CDK5R1

Column: 13020_2023_778_MOESM1_ESM.docx-1-Gene_symbol_5
Genes (22): C1R PPARG MDM2 FUCA1 TGFBR1 PDPK1 PGF PTGS2 PTPN1 ALOX15 PAM PDE4D LAP3 ADK AKR1C3 PTPN11 TNNC1 ADH1B CPA1 PDE10A RBKS CBR1
